Paper: PMC13514696
Gene lists read by software from the paper's tables and supplementary files (Rummagene). Names were converted to human gene symbols, whatever the organism studied; row order is not kept.

Column: v1.xml-Table_6-Code
Genes (6): C2 C3 C4A C5 C6 C7
